Paper: PMC7866890
Gene lists read by software from the paper's tables and supplementary files (Rummagene). Names were converted to human gene symbols, whatever the organism studied; row order is not kept.

Column: peerj-09-10462-s003.docx-0-Target_Gene
Caption: A total of unique 157 targeted genes regulated by three miRNAs (**Table S3**)  The target gene regulated by miRNA  Click here for additional data file
Genes (157): MTFR1, SLC25A46, ARHGDIA, DGKE, TOMM70, RPP25, KMT2D, CASTOR2, ARPP19, ACTB, IGF1R, ADCY2, PHLDA3, TSHZ2, RAP1GAP2, THRA, LUZP1, TLN1, SAMTOR, UBL5, CENPM, LAPTM4A, TMEM120B, UBE2Z, SZRD1, ABL2, PEDS1-UBE2V1, FBRS, NFKBIA, TFDP1, MEN1, PLEKHM3, NFIX, LRRC58, C19orf47, UBE2N, TBPL1, PEDS1, ZNF117, CAPZA1, ELK1, STEAP3, ZNF772, SESN3, AK3, DYRK1A, HEYL, NETO2, SUV39H1, HNRNPAB, PIK3R2, RICTOR, KLF10, PLAGL2, KBTBD2, UBE2V1, DDA1, CLIP2, CXCL12, KLK2, G3BP2, KPNA4, KRI1, SPRED1, MAPK8IP3, B3GALNT2, MYL12A, NPLOC4, TCEANC2, VPS37D, AP2M1, RAB11FIP4, OSBPL10, PRP4K, TAX1BP1, SUSD6, NCBP3, MAP3K2, SIK2, KLHL28, GNB4, WNT9B, BRPF1, RAD21, MEMO1, ZNF460, PAQR5, NACC1, GLRX5, DLGAP3, TBXA2R, SLC36A1, P3H2, TAOK1, HACD4, ABCF1, NKPD1, RBM23, UNC13A, HOXB5, CPSF7, RAB12, CRK, PRELP, ZNF264, SPIB, SLC45A3, ILK, MEX3A, GLCE, ORAI2, CITED4, AKT2, FKBP8, ZNF138, ABCC6, ST3GAL5, MLXIP, HDAC7, HAS3, SLC10A7, IRS1, LPCAT3, AASDHPPT, ORMDL3, PKM, RGS3, GPR155, ESCO1, RTBDN, HNRNPUL1, SH3PXD2A, DCP1A, THSD4, DIRAS2, ZNF85, RAB15, ANKRD13B, ZFP14, ZBTB18, ADAM9, PADI1, MINK1, SLC7A5, MYLIP, POFUT1, MAT2A, ANKRD11, PKNOX2, UBTF, STMN3, IBA57, RBMX, CGN, RNF216, ZNF347, MGRN1
